Source: Rummagene, which extracts columns of genes from supplementary tables. Genes are given as human symbols even where the study used another organism, and not in the table's order.

Genes (9): BAK1 DIABLO BID BAD BCL2L11 BCL2 BAX PMAIP1 BBC3
Column: 13046_2021_Article_2157.nxml--Protein
Caption: nucleus, lysosome and mitochondria, has also taken on greater significance over the recent years [**1**]  The Bcl-2 protein family members can be sub-grouped into pro-apoptotic (Pro-), anti-apoptotic (Anti-) and sensitizer (Sen-) members, which originate from distinct genetic loci and encode proteins of varying amino-acid (aa) length and molecular weight (in kilodaltons, kDa). Each member can be localized in the cytoplasm (C), mitochondria (M), endoplasmic reticulum (ER) or the nucleus (N) and can be regulated through its interaction with other protein family members through protein-protein interactionsBAXBAKBcl-2Bcl-xLMcl1BIDBIMBADPUMANOXASMAC

Paper: PMC8576916
